Paper: PMC13696695
Gene lists read by software from the paper's tables and supplementary files (Rummagene). Names were converted to human gene symbols, whatever the organism studied; row order is not kept.

Column: 41419_2026_9118_MOESM1_ESM.docx-7-Gene
Genes (7): ANXA1, CD163, HNF4A, HPRT1, S100A6, SERPINA1, SOX2
